Paper: PMC8711012
Gene lists read by software from the paper's tables and supplementary files (Rummagene). Names were converted to human gene symbols, whatever the organism studied; row order is not kept.

Column: PHY2-9-e15150-s001.xlsx-Entire_proteome-_term_calcium-Symbol
Caption: Data File S2  Click here for additional data file
Genes (461): FCN2, PCNT, CSN2, SPARCL1, EZR, HPN, MGP, MYO6, RAC3, CAPN7, STRN, F10, PRKCA, SLC9A1, GNA15, TGFB1, STX4, GNB2, SBDS, ATP2A1, MINPP1, KCNN4, CCL7, RYR1, S100A8, MAN1A1, RYR3, ABCC4, SMOC1, ACTN4, SDF4, AHNAK, SERPINA5, S100A14, LGALS3BP, CX3CL1, S100A9, EFHD2, LGMN, CASK, CLEC3B, FAM3C, GFI1, GDI1, AIF1, CLIC4, AKR1C3, CORO1A, CCL20, HEXB, DLL1, DST, PLA2G7, PRKAA1, GSN, PTPA, ANXA6, HPCAL1, SLC3A2, PACSIN3, MYO9B, PLSCR1, MYO1D, OBSCN, ARF1, CLDN7, RASSF2, SNAP23, AGRN, FIS1, UBR4, PLA2G15, ITIH1, ELANE, RAP1A, EHD1, TTN, APOE, RAB3GAP1, GNA13, APP, CACNA2D1, CCL11, ANK2, NPTN, ANXA4, CALCB, CAPNS1, LCP1, RAPGEF2, TRPM6, ITIH3, PROS1, FGA, PLS1, HRNR, CAPS, LIN7C, WDR72, SPTBN1, SNTB1, MARCKS, HSPA8, IL7, GCA, SYTL2, IL2, CXCL13, IL6, ASPM, DPEP1, MATN2, SDC1, TGFB3, EPO, ADGRE2, LRP1, RCAN1, STX19, ECM1, ATP1A1, ANXA7, ITGAV, DLD, ADCY3, ICAM1, S100A1, S100A2, HSPG2, MATN3, LEP, CLDN4, NPNT, AGT, CCL8, ANXA1, FGG, CD63, CALD1, F7, F2, VCAN, IQGAP3, LGALS3, EEA1, PRKACA, TC2N, PAM, RAB3D, IGF1, DTNBP1, PTGFR, NAAA, APOH, MAN1A2, PDGFB, CCDC47, ORAI1, STC2, LTBP4, FLG, HTN1, S100B, RAB7A, TPD52, S100A11, ATP2B4, RAB3A, THBS3, PPM1F, SEMG1, DNAH7, VWA2, GNAI2, ATP13A4, CALB2, MYH13, BSPRY, CCL15, MYH9, MYL12A, CAPN1, MICU3, ATP2B2, CRNN, CIB1, CCL2, CANX, FBLN5, SNAPIN, LACRT, CLDN12, FLG2, SEC31A, PON1, TMCO1, RASGRP4, KCNMA1, CALCA, PRNP, DSG1, PHPT1, CAPN5, CPNE3, TLL2, CDH1, CCL5, STOML2, CALML5, PRKCSH, DNAJC5, SYNE2, GNAO1, AIF1L, LAMP2, RAB5A, TSPOAP1, A2M, PCDHA10, CPNE2, NCALD, TSHB, ITGB1, ANXA11, CLDN1, CCL13, PDCD6, ABCA1, MYL12B, KNG1, VAMP3, EDF1, CAPN6, RAC2, THBS1, AMBP, HSPA5, ADD1, CCL1, ATP2A2, PPP3R1, NUCB2, DAG1, BLOC1S3, EFHD1, RAC1, ACSL4, OXTR, CADPS, BLOC1S1, UBQLN1, FKBP7, APCS, ARSA, PLS3, VPS37B, GPNMB, PPP2R3A, MACF1, TTYH3, GALNT3, BCAP31, EFEMP1, LYN, DIAPH1, PPM1A, CXCL8, VAPB, S100A7, EML1, MYO15A, CLDN8, RAP1B, SOD1, NUCB1, GNAT2, HSP90B1, VDAC1, NID1, FSTL1, NELL1, MYO1G, MYL6, VSNL1, PPP1R9A, PPP3CA, S100A10, GSTO1, PCLO, TJP1, STXBP1, ALPL, SELENOP, ITPR3, IMMT, ITPR2, ATP2C1, PROC, ERO1A, DMBT1, IL1B, SRI, PDCD6IP, FKBP1A, DLG4, IQGAP1, RCN1, INVS, UNC13C, ASPH, EPHA2, AHCYL1, TNF, SWAP70, G6PD, FAM20A, BAIAP3, C1S, ROR2, LTBP1, MCFD2, S100A6, SAA1, TGM3, GSTM2, PLSCR4, ANXA3, DSC1, MYO1C, CHP1, FYN, PSEN1, MYO1E, CXCL10, ANO10, SYTL1, SPTAN1, HOMER2, HSPA2, S100A13, ITIH4, SLC11A2, PLCB3, CALR, EGF, BMP1, CALM1, RHOT2, CXCL9, CTNNB1, TPT1, CALU, CLDN3, STC1, MYH11, MEGF8, HNRNPD, CLSTN1, GNB1, ANXA2, OXT, PROZ, PPP3CB, PADI2, SYTL4, TMEM109, CADPS2, TPM4, EPS15, NAPA, FAT2, CD55, CD36, IFNG, CACYBP, MYO3A, FGFR1, MARCKSL1, CTSK, SCRIB, DMD, EHD3, CALML3, GBP1, CNN2, VPS37C, FN1, TGM2, GC, AEBP1, VCAM1, CPNE1, DSC3, STXBP3, ATP13A3, MTMR6, KCNB1, IL13, CLCA1, RCN2, THBS4, PKD2, SNAP29, PCDHB7, F12, TRPC4AP, TBC1D8B, TIMP3, CXCL12, SULF2, MYO5C, DSC2, ACTN1, LALBA, PLCG2, ADAM9, PPT1, IQGAP2, LRP2, TSG101, S100A4, PLA2G3, TPP1, CANT1, EGFR, S100P, BLOC1S2, PLCD1, CGREF1, NELL2, C1R, ESYT2, S100A16, CCL23, SERPINA4, F9, ANXA5, PEF1, PLCH1, NOL3, EPS15L1, DNER, LPCAT1, HINT1, CRP, FBLN1, STX3, CTH, SYK, CCL28, PTPRC, CLCA4, MYH14, C1QTNF1, FER, EHD4, ACTN2, EPHX2, XDH, FGB, CDK5RAP2

Column: PHY2-9-e15150-s001.xlsx-Newly_discovered-term_calcium-Symbol; PHY2-9-e15150.nxml--Gene_name
Caption: Data File S2  Click here for additional data file
Genes (21): ADGRE2, BLOC1S2, RCN2, F7, SYTL2, ERO1A, DTNBP1, CALCB, VSNL1, BLOC1S3, IMMT, PRKCA, F9, STOML2, EPS15, FYN, PROZ, BLOC1S1, RAB3GAP1, FKBP7, EPS15L1

Column: PHY2-9-e15150-s002.xlsx-VP_combined_data-Gene_name
Caption: milk and MFGM datasets using CID MS/MS and HCD MS/MS fragmentation strategy Data File **S1**  Data File S1  Click here for additional data file
Genes (1338): HTATIP2, GOLPH3L, HEXA, MSN, SLC9A1, HNRNPD, UBA52, H2AX, TKT, CAT, ALDH1A3, PSMD2, KCTD14, TXNDC17, APOC3, CTTN, MIA3, POR, CRABP1, AGT, PCSK1N, RPL11, DHRS1, CD14, ITIH4, ACTN1, LTBP1, RPL22, FGA, ATP5PO, TMSB4X, PSMA2, RAB25, SCP2, SHMT1, CD81, CRKL, NUDT5, STXBP1, UBL4A, LYN, RPS2, APCS, RPL13A, ARPC5L, BTN1A1, CYBRD1, PYGB, CD320, PROZ, CRK, PTHLH, SSBP1, PCBP2, SLCO4C1, RTRAF, GOLM1, DPYSL3, GNAI3, STOM, GCA, PRKAR2A, MYH14, PGD, ECH1, FAF2, HLA-A, TTC1, C4BPA, CTSD, SERPIND1, FUCA1, ANKRD13A, ACSS2, CXCL17, ARSA, CAPZA2, MLEC, RPS18, ACTG1, LTBP4, H3-4, HSPA13, PHB2, EIF3L, CFL1, FAM3C, NCALD, NAPA, DYNC1I2, LASP1, SQOR, PDCD10, NOL3, SLC5A1, ANXA11, PDXK, ADGRF1, ATP2A2, PSMC3, CCDC124, CDK17, EIF3J, RALA, CAPN1, VTCN1, CACNA2D1, PROC, SFRP1, STOML2, SSH3, PSMA6, MVP, PEX14, BAIAP2, TPT1, LIPE, DEFA3, TMPO, DEFA1, TOM1, DNAJB6, PDIA6, NUCB2, UBE2NL, DDT, RPS3A, CRYL1, LUM, RPL38, MMEL1, ITIH2, H2BC12L, NUDC, TCP1, FLOT1, FAM120A, RPL10, DYNC1LI2, ANXA6, F7, MYH9, SRP72, GC, PRDX6, ADGRG6, RRAS, EMC2, ELMOD2, FAM3B, MCFD2, CALR, DNAJB11, EEF1D, EIF3A, APRT, DYNC1H1, TFG, H2BC9, CALML5, AGPS, COPS4, HP, RPS25, FLOT2, EPHA7, CHMP4A, GSS, PGLS, YWHAZ, AIDA, ACTC1, RAB8B, C4A, EIF4H, CDK5RAP3, PPT1, VIM, SEC11A, PEBP1, KPNB1, ATG3, SERPINF2, ATP5PD, LGALS3BP, RAB10, NAPG, DYNLT1, UGP2, CAP1, AP3B1, GNAI2, DLD, FOLH1, EPS8L2, SYTL1, TMED2, KRT6B, SEC22B, HEXB, FKBP7, APP, SRI, RRAS2, HDLBP, TIMP1, MAPK13, ANXA2, DSC2, AKAP19, RAB21, HSD17B7, TNC, GET3, SDF2L1, RPS9, LDHB, BTN2A1, ADGRE2, HLA-C, TNFSF10, EIF5A, SLC15A2, LSR, PRTN3, RPS17, RAB8A, ANXA5, EIF3E, ESD, TSG101, LPO, TMEM205, CTSB, DSTN, ERP44, LMNA, RPL36AL, MAP2K1, NUCB1, SPINT2, SPCS3, FGB, HADHB, DDAH1, CCT4, ALB, PCBD1, DDX3X, RAB13, UBB, GALK1, RAD23A, PIGR, SERPINA6, NOMO3, PACS1, SPART, UBE2N, PRKCA, CHRDL2, SAA4, NAMPT, EMC1, EEF1B2, STXBP2, TMED10, PACSIN3, PARK7, GGT1, ENTPD3, ANXA7, ACO1, RPL23A, BTF3, NCLN, PPA1, GNAI1, PIP4K2C, GNG12, RPS16, VARS1, CAPZB, ZDHHC20, TMED9, TUBB, CLCA4, TMC5, ORM1, PRXL2A, COMT, DNAJB9, RAB17, COPZ1, CA6, CALM1, DNAJA2, SKP1, RPL4, DYNLRB1, EIF1, ARRB1, RACK1, PLA2G3, SLC1A5, PGAM1, NPEPPS, ST13, COX6B1, CLINT1, LPL, CDC42, ABCF1, BLVRB, TMT1A, CARMIL1, AIF1L, NDRG1, DYNC1LI1, PDGFC, RAB1B, H3C1, AHSG, PFKL, EIF3F, RPL6, LDHA, GNB4, DARS1, KRT1, PNP, BAG6, DENR, VAT1, NME3, SSR4, EEF1G, RHOBTB3, CKAP4, LBP, EEF1A1, CNOT12, VPS4B, TMOD3, CAPRIN1, ATP6V1G1, SH3GLB1, RAC2, LDAH, HEBP2, CSN3, UBA1, EEF2, YBX1, DDX1, H4C1, RALB, APOE, RPL10A, KRT14, ADGRG1, RNASE4, PRDX3, GSTK1, HEBP1, ATL3, UBL3, RPL19, RPL9, UBE2K, SELENBP1, TLR2, PSMD9, PDCD5, APOC2, ZG16B, TFPI, H2BC13, DAB2, SNX5, NCR3LG1, S100A9, C4BPB, RAP1A, PLD2, SPTAN1, STAU1, AKR1C1, G3BP1, BCAT2, SLC38A10, H2BC5, PXN, APLP2, FASN, COPG1, ICAM1, NCSTN, PPP1R7, KNG1, PDCD6, CDC37, SNX6, PLIN5, GPAT4, HAPLN3, OCLN, NEU1, FAM241A, MDH1, XPNPEP1, MYL12A, SERPINA1, CNPY4, DIABLO, PPP2R1A, PPIC, ACTR3, GBA1, NID1, CYRIA, RPL31, SNAP29, USO1, CHMP6, MOGS, LYZ, SNX9, EIF3G, RANBP1, H2BC15, MSLN, STT3A, C11orf52, KRT19, ALDH9A1, APOA4, EFR3A, TXNL1, LALBA, SYTL4, S100A1, FDPS, STIP1, COX5A, HADHA, PSAP, ARL6IP5, B2M, ADAM10, EIF3K, GNAS, ANGPTL4, RHEB, PGK1, VSNL1, SCARB1, RAB11FIP5, PDXDC1, RPL26L1, CLTC, SEPTIN9, YWHAE, RPS15A, ACTR1A, DCXR, LRG1, SH3BP4, GCN1, ATL1, TJP2, CANX, GLG1, FKBP4, TPD52L1, LGALS3, ACSL1, PDRG1, CTSS, UBE2G2, NDUFV2, EIF3M, LAP3, SERPINC1, EPRS1, RPS5, ESYT1, ARF1, RUVBL1, AKR7A2, PLXNB2, ZC3H15, LAMC1, RPL36A, G0S2, HLA-DRB1, AGPAT1, CD47, C1QTNF1, HNRNPA2B1, SOSTDC1, PROS1, FAM107B, PDLIM5, HRG, MDH2, YWHAH, SERPINA3, HIBADH, RPS13, LGALS1, TOLLIP, ATP5ME, SNAP23, G3BP2, PGM1, PRKAR1A, TMEM63A, GGT5, UFM1, H2AC21, ARPC4, UQCRB, PODXL, H3-3A, EIF2S3B, PLD1, ALDH7A1, CD9, MBLAC2, ARFGAP1, GMPPB, MYADM, SAA1, RHOB, CAB39, HSPB1, DCTN2, DIP2B, AKR1C3, RAB5B, DHRS7B, HSD17B4, CCT3, DHRS4, SH3BGRL, UBXN1, SPP1, RAB14, PSMD1, UBXN4, TPD52L2, HSD17B12, ARPC5, RPL18, MYO6, CIB1, STX12, RAB3GAP1, KRT18, EIF2A, CRADD, KLC3, CLIC1, GALE, BSG, IMPDH2, CFB, EPS15, A1BG, CRABP2, F2, GLRX3, S100A13, NHERF2, TBCA, FAM114A1, CAND1, SSR1, RAB35, STX7, RPS8, SLC16A1, ALKAL1, PIEZO1, BTF3L4, MRC1, ATP6V0D1, EFEMP1, H2BC14, HSP90B1, HSPE1, PDCD6IP, YARS1, ACSL3, COPE, RPL7, TMEM120A, VAPA, EIF4G1, IL6ST, ARL15, RAB5C, CORO1B, KRT9, SAR1B, CCT5, GRN, JCHAIN, TSC22D4, LRPAP1, STK3, DNAJB1, HSPA8, GMDS, PCBP1, TPM4, GPAT3, ADCY3, SPINT1, ASAH1, SPTBN1, RPLP0, PTGR1, RPL14, STK24, HSPD1, STT3B, CALU, CHMP7, PBXIP1, RABL6, SOD1, AP1B1, PSME1, TWF2, SYTL2, KTN1, MYOF, CD36, RPS7, CEACAM1, CP, LRRC26, TXNDC5, RPS12, DDX39B, BLOC1S1, PAFAH1B1, OSTF1, ARCN1, RAP2B, TACSTD2, GAPDH, ALDOC, CXCL2, NACA, ZC3HAV1, HSP90AA1, SH3GL1, RPS21, PEPD, GRB2, RPL8, CEL, GNG10, TMED4, GPI, IST1, FIS1, TRIM25, HSP90AB1, HSBP1, SQSTM1, CES3, KRT8, TAGLN2, TAOK3, APOM, DCTN3, LYPLA1, PABPC1, MAPK1, SDC4, ACTN4, FGG, PSMD4, MATN2, ARHGDIA, RPL5, SCAMP3, MVD, RAB11A, YKT6, RPL7A, FKBP3, FKBP11, UBC, MBP, PPP3R1, SACK1F, GPX4, WARS1, AKAP9, SNX1, RPS23, HSPA9, YWHAB, OS9, SGTA, C1QBP, CHMP4C, NPTN, BLOC1S5, RAB6A, ERLIN2, IARS1, SERPINA7, CSF1, ARF3, F10, AUP1, CHID1, ASPH, GNS, RPN1, TAPBP, LARP1, NEDD8, SLC44A2, ATRN, GNG7, COX5B, CHMP5, DCTN1, TKFC, RPL13, PITPNB, EIF6, H2AC1, TECR, IGLL5, TM9SF2, CANT1, AP1G1, BPNT1, AP1M2, SOD2, NME2, ARFGAP3, PSMA5, RPS6, VPS13C, CD59, RNPEP, ACACB, HINT3, NIBAN2, RAB7A, S100A14, PRDX1, RPS24, PCYOX1, RPL27A, SEC31A, CCT8, EIF2S2, PLIN2, RPLP2, PSMD8, H3C15, RAB22A, CLIC6, ERICH5, TNFRSF11B, ATP5F1A, HSD17B10, SRPRA, RP2, NDUFA5, GFPT1, MIA2, PA2G4, IL19, CLEC3B, IDH1, GLO1, WDR1, CHMP3, HLA-B, APMAP, LRFN1, EHD1, EEF1E1, DNAJA4, CAST, ACTB, NAGLU, RHOG, VCP, HVCN1, ARHGAP18, ENO1, GLRX, KLK6, VASP, GNB3, HIBCH, TPI1, DNAJC1, ANXA1, RPL27, LAMP2, CHMP2A, RPL32, GPX3, CMBL, SCYL1, CAPNS1, VDAC2, KIF5B, EHD4, TGOLN2, VPS26A, ERLIN1, RARS1, SMPDL3B, CAPZA1, C19orf25, SRP68, GLIPR2, LAMTOR5, ACACA, DHDDS, PHB1, DNPH1, YWHAG, LTF, BASP1, MYDGF, SLC25A5, NSFL1C, LRATD2, UCHL3, NEDD4L, CIRBP, ARF4, ARL3, ACBD5, AK1, RPS14, PSMA1, FYN, PFDN4, INPPL1, ABHD17C, VPS28, PSMC1, KRAS, AGR2, PTPRJ, RPL24, ADAM15, SYNCRIP, MPDU1, PSMD11, ACSL4, LSS, CCDC134, EIF2S1, TXN, IQGAP2, SRPRB, PPIA, TRAPPC3, SEC13, CLTA, RPL23, APOA1, SERBP1, TC2N, LIN7C, GNB2, CAPG, ARPC3, EIF4A1, WDR37, SPAG9, MTDH, FN1, FLNB, RDX, C1orf116, FABP3, IQGAP1, AHNAK, BLOC1S3, APOD, TBC1D4, UBE2M, DDR1, CHMP4B, MUC4, RPS20, PDIA3, OSBP, CCT6A, MARCKSL1, PGRMC2, TMED5, MPZL1, RPL30, ANXA4, PAFAH1B3, MGST1, EIF3B, MUC15, TMC4, MANF, CCDC47, CHP1, ACLY, RHOA, BTN3A1, TUBB4B, GPD1L, RPL26, SEC14L1, HLA-DRA, EPCAM, C4B, PDAP1, PSME2, DPYSL2, PPL, C6orf15, CYB5A, PLOD1, YWHAQ, BMP1, SLC2A9, COASY, LTA4H, OTUB1, TXNRD1, PLG, PHGDH, NHERF1, PGRMC1, EPPK1, PDIA4, P4HB, PYM1, RDH11, MDK, HPCAL1, COPA, CHCHD3, MYCBP, LAMP1, CSTB, CBR1, ACP1, GART, ATP5PF, VTN, DTNBP1, SLK, HYOU1, FABP7, PDCD4, ARF6, ATP6AP1, SFN, ENG, ALDH1L1, CYB5R3, GOLGA7, DNAJB2, MATN3, PRPS2, HINT1, SNX3, H1-5, SRA1, PIK3IP1, PPIB, HPX, SIAE, APOB, MESD, AMBP, FTH1, LRRC59, ARHGDIB, AKAP13, APOC1, CFH, EIF1AX, TCN1, CCT2, ABCG2, SND1, DNAJC3, BTN3A2, FARSB, NUMA1, EIF3D, CPQ, EHHADH, ADGRG2, HNRNPK, ARPIN, SKOR2, GET4, ERO1A, UQCRFS1, RPSA, MYL6, RAB11B, CRYAB, DNAJA1, VPS35, PIP, CLIC4, RRBP1, RAC1, GNAQ, RPS3, APOH, HNRNPC, EIF3C, SDF4, EZR, ARL1, FOLR1, SEC23B, USP5, BTD, RCN2, GNA13, SMOC1, STRAP, VDAC1, RCN1, AGFG1, RPL3, MYO1C, RBP1, GALNT2, CCT7, CALB2, RAB1A, GNA11, ABCA13, CDH1, STC1, S100A11, QSOX1, TPD52, DPM3, RPLP1, UBE2L3, MYO18A, PYCARD, ERP29, UBXN6, SLC6A14, OLAH, PFDN6, FSTL1, STX3, IGFBP2, RAB27A, MFGE8, GGCT, CD55, UBR4, GDI2, CHI3L1, SUMF2, TUBA1B, PATJ, PLEC, DPP7, RAB27B, RAP1B, NPNT, ABCD3, GOLM2, APOBR, DCD, STEAP4, A2M, SELENOM, CMPK1, CNDP2, C16orf89, UGGT1, GM2A, PBDC1, CBR3, F9, MRPL12, RAB18, RNH1, GREM2, DNAJC5, S100B, PADI2, GPD1, AFM, PRDX5, PRRC2C, RAD23B, PURA, ARPC2, PSMD3, ABHD5, SH3GLB2, TPM1, TTR, B4GALT1, CLU, LMAN1, DDRGK1, ZNF185, PKM, SLC13A2, ATXN2L, RAB11FIP1, ITIH1, PTP4A1, HSPA5, PFN1, TUFM, TACC2, RPS19, DHRS7, PROM1, GOLGA3, ACOX3, GFUS, COPB1, SELENOF, RPS10, ANXA3, SIL1, C8B, CNPY3, NSDHL, LRRC47, DDX19A, PNPLA2, FAM177A1, KRT2, CD74, AMY1A, ADRM1, DAG1, HOOK3, UBQLN1, SVIP, KRT7, RPL36, ATP13A4, H2BC12, HLA-DPA1, KRT10, SELENOP, LMAN2, TOR1AIP2, AKR1A1, PSMC2, FBP1, XDH, COCH, CSN2, CSN1S1, BSCL2, USP14, RAB2A, CDNF, C7, GNB1, AIMP1, GLUL, EIF2AK2, NPC2, RPL12, OXR1, H1-2, UBAP2L, CD2AP, PRKCSH, CARHSP1, ARFGAP2, PRKRA, MIEN1, FDFT1, NME1, PSCA, BLOC1S2, TF, FAM114A2, FKBP2, C9, VAPB, LRRFIP1, SERPINA5, SH3YL1, S100A8, LZIC, ERAP1, CASP1, SERPING1, ACTR2, ELAPOR1, OSMR, F5, TUBA1A, CSRP1, ANO10, KLK10, IMMT, EFHD1, PSMA7, RPN2, SLC3A2, BIN1, IGFBP3, UBTD2, CST3, ACE2, ATP2B2, EIF2S3, RAB5A, MAN2B1, PLTP, SCPEP1, SIRPA, SLC34A2, RPS4X, S100A16, MARCKS, PSEN1, EPS15L1, ABCD1, SHTN1, LRRC57, RASSF2, SERPINA4, EIF5, ORM2, PEX19, ZNRF2, RPL18A, RHOC, CNPY2, DBI, H2AC12, GANAB, YBX3, RAB9A, CPNE3, UFL1, NCK1, GSN, SAR1A, COX7A2, RPL17, SEC63, EIF3CL, PRDX2, EGF, EIF5B, GIPC1, FAM20A, ATP5F1B, ACAA1, TBL2, TXNDC12, ANPEP, SYAP1, ARL4A, RPS27L, SYNGR2, CRIP2, TMEM263, TMED7, TPM3, SERPINF1, DDOST, STAMBP, CA2, LIMA1, VAMP8, VWA1, ALDOA, YES1, CNP, RPS27A, PFDN2, ALG5, STRN, NSF, PLAUR, NAP1L1, EIF3I, ACE, SIRT2, PRDX4, C3, RAB12, PSMB1, HNRNPDL, COPB2, FGFBP1, APOA2, CALCB, HSPA1A, CFI, MUC1, H2BC18, ABHD14B, OXSR1, PSMC4, AZGP1, TOM1L1, PLIN3, PALS1, LCP1, NRAS, RAB3D, NENF, MVK, PTBP1, LARS1
